Paper: PMC8488163
Source: Rummagene, which extracts columns of genes from supplementary tables. Genes are given as human symbols even where the study used another organism, and not in the table's order.

Column: DataSheet_1.docx-1-Coding_protein
Caption: (IFTA) on biopsy. Detailed Banff scores of all the studied groups are given in **Supplementary Table S1**  Click here for additional data file
Genes (11): SH2D1B CD14 IRF4 TNFRSF17 C5 TGFB1 GNLY CX3CR1 IFNG CXCL10 GAPDH

Column: DataSheet_1.docx-2-Unnamed_0
Caption: (IFTA) on biopsy. Detailed Banff scores of all the studied groups are given in **Supplementary Table S1**  Click here for additional data file
Genes (11): IRF4 MS4A1 CD46 CXCL10 C5 CD14 IFNG CX3CR1 GNLY TGFB1 SH2D1B
